Paper: PMC9894220 (part 2 of 8)
Gene lists read by software from the paper's tables and supplementary files (Rummagene). Names were converted to human gene symbols, whatever the organism studied; row order is not kept.

Column: pnas.2208900119.sd02.xlsx-SKMEL28_MEKi_BRAFi-Unnamed_2
Caption: Dataset S02 (XLSX)  Click here for additional data file
Genes (1190): SYNE1, ERBIN, PTBP1, BRD4, HNRNPLL, GEMIN2, FAM76A, TUBA1A, ZFR, CCT4, PRPF19, VPS13D, PLEC, TRAPPC4, NDUFB7, H1-4, CPSF7, CEP131, PRPF8, PLEKHH1, SCRN1, MARCKS, PSMD14, ZEB2, PINK1, DCT, CNTNAP3B, AKIP1, LYST, CYP2F1, NDUFB3, RPL18, FUBP3, TMEM98, RPL27, STXBP3, HERC1, CSPG4, PSMC2, WASL, PHACTR4, DNAJA1, GARS1, DAAM1, RRM1, EEF2, CD99L2, SOX4, S100A8, ALDOA, POLD1, ABCD1, ROPN1B, ZBTB40, PHTF2, KHDRBS1, CABLES1, SGK1, ITGA6, TIMM23B, GNAZ, SLC38A12, OXA1L, DDX5, MORF4L1, COPB1, MSC, SEC11A, SNRNP200, CCT7, MCFD2, RIPK4, SRM, ANXA5, DERPC, PARVB, SELENOT, CAD, STMN1, PEPD, RRBP1, ERGIC3, TBC1D22A, VDAC1, MIMS2, TOLLIP, RNF6, MOB1A, RPS14, MTA1, SLC39A6, ETF1, AIFM2, CUL7, RPL3, HADHA, UGCG, OSBPL2, CELSR2, RASSF2, VTI1B, RPA1, ENTPD6, TC2N, COPG1, TNKS, RPS6KA3, PCYT2, SYTL2, YTHDF2, TARBP1, ZC3H11A, RBMS1, NCOA4, TRRAP, TMEM33, PIK3R3, MSH2, USO1, KIF1B, DPAGT1, UBE2T, MED6, MBP, AGPAT3, DNM2, IQGAP2, SSR2, SDCBP, AKAP1, GBP3, CLUH, TBCB, CSTF2, SLC25A5, CYP51A1, TTC8, ATP9A, BTN2A2, QKI, LGALS3BP, CDKN2A, ADI1, ASRGL1, PLOD3, PMEL, DES, GDI2, MATR3, MX1, RBM23, COPG2, DYRK1A, LAPTM5, SCYL2, PALM2AKAP2, LMO4, ZFP36L1, TMEM87B, PINX1, ANXA1, CIRBP, EIF4A1, PYGL, PICALM, GBP2, CPS1, RBM5, CDKN2AIP, NIPAL3, GSTA4, WLS, GSS, SF3B6, KPNB1, STOM, FMN1, CXXC5, TLN1, XPO6, PDS5B, RBBP5, DNAJC15, ORAI3, LRCH3, ZNF552, SLC46A1, SLC35B3, SLC10A6, PYCR1, HSPG2, ENO3, AP3B1, MYO1C, SPTLC1, DMXL2, PRMT2IP, MED19, PARP1, LSM14B, MECP2, ANKRD27, GNG12, LSS, TPP1, YIF1A, EIF4G3, EPS8, PPP4R3B, HYCC1, USP6NL, CEP78, EWSR1, PRKAR2A, CTNNB1, TMEM41A, PLG, RTF1, ST13, COG5, PHYH, TRPV2, PAK4, LDHA, PEX10, ZNF670, SLC25A3, SLC27A3, CAVIN1, FAR1, TMEM131, ATP5PB, LRBA, STK3, ZHX3, CCT6A, USP36, ATP9B, NDUFC2, CTSK, OPA1, MPDZ, KPNA6, DYNC2H1, G6PC1, DCTN2, TMF1, SENP5, MKI67, OAZ1, CFAP97, SUN2, AK3, CLINT1, PDXDC1, TMED7, PAXBP1, MYH11, TOE1, TKT, HSP90AB1, HMGA1, TMED3, AP3M1, DYNLRB1, VDAC2, HEATR5A, SIAH1, MAFG, CHURC1, MT-ND5, RRAGA, GTF3C2, MED14, BTF3, RNF20, PREPL, GNB3, RPS6KC1, TOM1L1, TXN, WRAP73, CIT, ATP6AP1, PARL, POLR2B, SPTBN1, COMMD6, PFN3, DAZAP2, MAGED2, TTI1, HMCES, ANP32E, SNRPB2, AP3M2, FLYWCH1, TRMT6, POLR2L, BZW1, ILF2, ASCC1, PPP6R3, MAP4, CAT, NEK6, POLR1C, CRY2, AKT2, TIMCC, SEPTIN6, GK, NDN, KIF11, TRIP12, SMTN, PHRF1, IL16, CD109, TRIM33, COPB2, HLA-B, FER, TFIP11, CPNE8, JAK1, CDC5L, ALYREF, TCTN3, HES1, NONO, MMS22L, TMED10, LONP2, ALMS1, STAT5A, SEC23B, STX7, CDK11B, CAPZB, RRM2, SON, EIF5A, EFTUD2, MEAF6, HNRNPA1, MKNK2, USP11, KDM6A, ATP1A2, RPS19BP1, RBBP4, FTO, PSMD4, RXRG, NF1, RALY, PSMB4, TBC1D15, APOD, VPS11, DDX24, HEXA, ETV4, KYAT3, ADNP2, MAML1, EXD2, INTS5, DVL2, THOC2, ARPC5L, UBE2J2, FAM32A, NAA25, TPD52, EIF2AK2, SLX4, SOAT1, UBE3C, RCN1, RMDN1, MAGEA3, EI24, TMEM41B, PKNOX2, RPN1, EIF3F, RPS5, SLC38A2, TAOK1, PAFAH1B1, SIGMAR1, XPO1, ELOA, TANGO6, BCAP31, KLHL7, DNAJA4, EIF2B5, SUPT7L, PHLPP1, TTF2, APOO, NAV2, UGDH, SETD7, OGA, UHMK1, ATOX1, NHSL1, DAPK3, SELENOH, ACTG1, TMEM141, BLOC1S1, EIF4B, TOR1AIP1, ARFGAP3, UBE2M, PIR, COQ4, HSP90AA1, ACTN3, AP5Z1, SVIL, FCHO2, RPL5, INPP5F, ANKFY1, EIF3L, TCAF1, POLR2A, STRN, URB1, CALD1, PRKAR1A, DPM1, PFKP, FUS, KPNA1, SEPTIN7, MITF, QDPR, NIBAN2, ZNF574, ZFYVE1, UTP20, LAMC1, SMC3, TAF1, PBRM1, H4C1, PLK1, CSDE1, DHX38, ECD, FAM222B, STAM, PPP2R3B, PSAT1, TOB1, MEA1, FBXO11, CLIP1, MAGEA12, EIF5, MAP4K4, CCT5, SSB, AMFR, CRNKL1, CRACD, H2BC5, ACAP2, PIGK, GPR143, ANKHD1, HK1, LGALS3, PRELID2, STAT6, SDC3, TNKS2, ATP2A2, PI15, CCDC127, ATG3, NUCLEOLIN, ALKBH2, USF1, CLTC, STAU1, PRPF6, CD74, TOP2B, ACTBL2, ZNF777, TYR, GNAI2, ZNF106, ST6GALNAC3, WARS2, TIMM13, HBA1, PPP3R1, FANCI, PBX2, PIKFYVE, ARL17A, CELSR1, DDX3X, DDX6, RAI1, COMT, PRELID3B, SUGT1, APOC3, C9orf78, HIF1A, CALN1, FAM50A, NPEPPS, SOS1, PRPS1, IMMT, MYD88, IQGAP1, CTSD, DPYD, UFC1, YME1L1, GTF2E2, IPO8, TRIR, PSME3, ZNF622, P3H4, LIX1L, ARPC2, FKBP15, ZNFX1, ASAP1, MTHFD2, DDX17, PET117, NAGK, TRIM11, TNPO3, SLC25A13, UTP14A, STAT1, CCT8, FEZ2, ZNF503, SRSF8, LRIF1, SKIC2, SERPINF1, RPL10A, TSLIG3A, DOCK9, RPL7, NCAPD3, EMC10, MT-CO2, PABPC4, SRP68, MED20, SYVN1, VEPH1, REV3L, SLC25A32, C20orf96, MAGT1, NBEAL1, CDK1, WDR7, RPS19, FKBP1A, PRUNE2, ARID4B, ILK, TASOR, EDC4, TMEM214, BPTF, TMEM51, EPS15, NUP88, GLB1L, OSTM1, POLDIP3, AGAP3, ZNF326, PLRG1, MAPRE1, POLR3D, MOXD1, CAPNS1, PHGDH, ITPK1, MIDN, RBM10, TIMM50, BCL9, TRAK1, KIF16B, SHMT2, THEM4, SLC4A1AP, N4BP1, RNF26, DICER1, TRPM2, EIF4A3, FBXW11, ANKS1A, SRCAP, PISD, VPS33A, RAP2B, DCPH1, FNDC3B, NAGPA, RPL30, MRPL43, ETV5, TAF15, TOB2, JMJD6, ZMPSTE24, METTL15, SPG11, STARD7, WDR3, RNF10, SUPT16H, CUL4B, LZTS1, FAM120A, CTSZ, RAB7A, ZNF143, PPP2R1A, PLXNC1, PIGS, AP1B1, SYNE2, HLA-A, FOXO3, DDOST, EP400, ASAH1, CMTR1, PYGB, ARAP1, EPC2, AARS1, PKM, SRP14, CHD1, FANCD2, TPD52L2, WDR74, APOA2, CAPG, SLC45A2, AKAP9, MRPL44, MYO5A, DMKN, NAP1L1, XRCC5, HECTD1, FAM86B2, SIL1, NOP2, HIBADH, EIF3H, TRPM1, YWHAZ, ELP1, SMIM30, RNMT, KBTBD7, PEDS1, PWP1, CUL9, CTBP1, MFAP1, FOXJ3, KHDC4, WDR26, SNRPA, DNMT3A, SYNRG, PDE4DIP, MSH6, MYL6B, SOX10, PFDN4, IPO13, SUCO, SNX2, HSD17B4, HNRNPH1, PRKDC, ZNF746, SF3A1, NAT9, DPYS, IGF2BP2, S1PR5, PLBD2, DYNC1H1, DCTD, SNAPIN, COA3, TGOLN2, GALE, FOXO1, RTKN, WASHC4, CD99, KDSR, TMEM9B, NEDD9, GAPDH, HSPB8, HNRNPA3, RFC4, RCC2, CPSF3, TTC19, ANAPC5, FXR1, MAGEH1, SH3GLB1, SCOC, BSG, HNRNPF, ODC1, DAD1, CNBP, UQCR10, EIF3B, ACO1, PARP16, PSMB7, IRS2, BUD23, EIF1AY, CLPTM1, MPHOSPH10, PRELID1, RANGAP1, PSMG1, GNS, CNIH4, PAH, CHD4, PSMA5, TDRD3, IMP3, EXOSC8, PLEKHA2, FAM120C, IRF2BPL, CYFIP1, SPTAN1, RBM19, CHAF1B, UNC45A, PFDN5, UQCC5, ANAPC1, NSMCE2, RPS21, MSN, NOP58, NUMA1, CUL1, SRPX, PHB1, MYCBP2, ZBTB33, SNX1, PLEKHA5, CAPN3, AHNAK, YTHDF3, HSPA8, ATP6V0D2, HDAC10, CHST14, PCNA, DYNLL1, PARP4, UBR1, CNTNAP2, EIF2B1, ACSL3, DDX52, RB1, EHD2, NDUFB9, MCM3, ZFYVE16, ATP5IF1, APC, IARS1, GSN, COX7A2, ATG7, ALB, RPS29, GNE, HNRNPK, KDM1A, LPP, ASCC2, SLC25A38, CDK2, QPRT, HNRNPA0, RNASEH2A, CUL3, KLHL34, CAPRIN1, PCBP1, IFI6, VCY, BACC1, NUP62, RBM4B, HSPD1, FASN, COL1A2, PHLDA3, VIM, ABCD3, POLR1A, SMARCA5, HNRNPAB, ANXA7, ARHGEF40, DDRGK1, PDS5A, VPS39, TNS1, DZIP3, NT5DC1, OTUD5, CHD3, PDCD6IP, MSMO1, SLC7A5, RBM39, MRPS10, LARP7, HIGD1A, PPP2R1B, UTRN, WDR1, WDR48, API5, MCM6, NBDY, SMU1, RAD23B, STEEP1, C11orf98, MLPH, GTF2I, GANAB, ARSG, RPL22, PFDN6, CFAP36, ECE1, AQR, TRAPPC5, IK, ADAR, PSIP1, G3BP2, ITGA4, NUP98, MORC3, EEF1A1, GNB4, MPP1, ALDH1A1, THRAP3, DNAJB12, KDM1B, KIF2C, SNTB1, PXK, RTF2, NDUFA6, EARS2, CCT3, NUS1, RPL28, NUDC, RHOBTB1, NADK2, ELOB, WDFY1, UBA1, ZBTB24, TSC22D1, NDUFS1, VPS18, RPS8, ATRN, UBQLN1, EXT2, NUP93, SRPK2, HIBCH, FYTTD1, PSMB2, LRRC41, HK2, PTP4A1, SNX19, RPS3, TADA2A, OSER1, ZMIZ1, RPS7, KIDINS220, ANKRD10, RNF114, CHKA, IFI16, NOP9, SRFBP1, HMGN2, NUP205, ACTN4, DUSP3, RHOC, ACTL6A, RP1L1, GHITM, AP2B1, NISCH, DDX46, OGFOD3, RNF40, DTYMK, CTNNA1, AAMP, PSMB3, TMCO1, RPL7L1, SIN3B, DNAH11, MCM4, EPRS1, MGST3, ILF3, RAB32, EXOC6, MORF4L2, COPA, VMP1, ZNF592, SEC16A, NRP2, TIGD6, POLRMT, OGFOD1, ATXN2L, PAIP1, EMC1, TMEM147, NAP1L4, UQCRQ, PI4KB, PIH1D1, ACTN2, SLC25A12, APOE, GART, UBR4, ELF1, SF3B1, TSPAN7, DDX60L, GATAD2A, DARS1, MYO1D, CAB39, CADPS, DAAM2, VPS35, CNDP2, PPP1R21, TFRC, MED12, PLIN2, SRGAP2, CPOX, ATM, LBR, MTFP1, DMAC2, RUBCN, SND1, VMA22, SRI, DKC1, SMARCA2, TULP3, RRP9, EIF3CL, ATXN10, GFAP, CIZ1, G3BP1, LMNA, NSD3, BTAF1, HNRNPR, PRMT1, MAGED1, NDUFS5, KRT1, USP33, SLC75A1, MGAT1, SBNO1, ORC3, SCFD1, CIB1, INTS1, AAK1, VPS50, SUGP2, EIF3D, H3C1, MLANA, INTS11, RABAC1, ILKAP, CEPT1, FAM161A, ACAD9, SAMD9L, RPUSD1, TTR, MYH10, MAP7D1, CGGBP1, ATP2B4, MRPS7, NUP214, PIK3C2A, FLNA, NASP, RPL24, ANP32B, SCARB1, RPN2, INTS3, ZFAND5, CDC16, PEBP1, HNRNPDL, SIN3A, KLHDC10, NMRAL1, HDLBP, NEK8, VPS13C, EIF4G1, FANCL, TFE3, KDM5B, EXOC7, DYNC2I2, RIOK2, PARVA, HMGB1, AGPS, USP7, CNPY4, ADAM10, SERBP1, SUMO1, ANAPC16, GTF2H2, COPS8, ABCA5, ASTN2, TTYH3, TIMMDC1, OAS3, LTAP1, SNX30, PANK1, PABPC1, KLHL27, FAM174C, PPM1D, RHPN2, SLC35A3, OCIAD1, TSG101, PRRC1, SSR4, NDUFA3, ATP1A1, SYF2, PREX1, SMC4, PNKP, TUBB, UTP4, EXOSC4, DRC4, LIMS1, CLCN7, GPNMB, TRAM1, TSLIG2, KPNA2, NDUFA11, FYCO1, EEF1B2, PYCR2, RAB11FIP1, DEK, TAT, YWHAQ, ATP6V0B, PSMD1, VPS33B, HEBP1, NCOA7, SEC31A, HNRNPD, ITPRIP, RCC1, DDX21, GPAA1, RTCB, SACM1L, ANKRD44, HMGCS1, ANXA6, CSNK1E, RPS27A, PTGR3, CPSF1, GBF1, SPECC1L, PRAME, RASA3, BMI1, DTX3L, PIGT, PSMD11, RANBP2, GNPNAT1, CAVIN3, HNRNPA2B1, ANK2, EMP1, PPA1, PPIA, ADSL, DNTTIP2, SMARCA4, TIMM29, LIMA1, NQO2, PI4KA, ACSL4, HUWE1, HIGD2A, RNF5, ARFGEF1, LAMB2, S100B

Column: pnas.2208900119.sd02.xlsx-SKMEL5_MEKi-Unnamed_2
Caption: Dataset S02 (XLSX)  Click here for additional data file
Genes (1942): MYL11, ATP6V0C, CCNDBP1, HYCC1, MAGEB2, COPB1, NUDCD1, CCDC91, RNF40, STRADA, PUM1, PTPRK, SMU1, DRG1, PSMD13, HNRNPD, ITGA3, PRCC, ALG8, YIPF2, PPIA, SCNM1, CDK20, TWF2, ST7, DPP8, NCBP3, GARS1, INTS13, PLEC, WDR18, SPAG16, RPS10, CPNE8, NAPRT, RSL24D1, MORF4L1, GPS2, YWHAZ, ODF2L, AGAP3, PHB1, ZBTB40, ABCF3, UMPS, COPA, RPL37, ATAD1, ERO1A, MT-ATP6, NUP50, CHTOP, ATRN, RSU1, SENP7, STX18, FASN, IPO9, POLR2J2, CLIC4, MCL1, CCAR1, UBE2B, VMA12, EML2, GATC, ATP9A, FAM91A1, KIFAP3, TONSL, CDK5RAP2, PSMB7, DNAAF5, TRIM21, RPS18, IFI16, PHC3, UTP3, SRRM2, STAM, SPTLC2, SCFD1, RHOC, ELP2, GYS1, NASP, DDX52, COBL, ARFGEF1, BAZ2A, COX5A, RALGPS2, STAT6, RPS14, RPL4, EIF3G, GPN1, RPL35A, STXBP1, COX6A1, NCAPD2, TACC1, EPS8, STAU1, RBFA, ING4, ARL6, DNAJA4, INPPL1, UBR5, TANC2, KMT5A, S100A11, ANKHD1, SGK3, DCAF1, SPRTN, POLR2H, TRMT1, NOL8, DDX11, BUD23, KCNK18, SSH2, OAT, NENF, TOB1, TOM1L2, SLC23A2, ANP32E, MARCHF6, CSE1L, ALG9, TBC1D9B, DUSP14, DIS3, GGT7, SMTN, SPC25, AZIN1, THEMIS2, GNB5, ETV4, TLN1, FRYL, MADD, CASQ1, RPS21, ZFP36L2, PLRG1, TPX2, UBA52, AP1G1, EIF3D, CCDC93, MYO5A, MROH9, AKAP11, BICD2, PI4KB, VCP, DNAJC7, EVI5, PYGB, MYCBP2, ENGASE, LGALS8, RPL27, ARMC10, CLK1, CYP20A1, REV3L, DCPS, MTX2, GPR158, ALG11, MYO9B, AURKA, TDRD7, ATR, DUSP4, EIF5A, SLC2A13, SLC49A4, QKI, CTNNB1, JMJD6, TTR, RBM28, NLK, SUPT6H, ARHGEF18, OBSL1, AKAP8L, RFC4, ARHGEF2, GOLGA1, CPSF2, PIGT, UBR2, URM1, ELF1, DRC4, PDXDC1, FUS, PPIP5K1, ATG9A, RPS17, HNRNPC, MYLIP, NAMPT, CSTF2T, IP6K2, GLYR1, TMEM9B, SGCE, NR4A1, RASSF3, VAT1, DNAJB12, UBA6, ABCB8, RPS26, ODF2, AMDHD2, EPB41L2, EIF3A, H4C1, UBR4, NRIP1, CCND1, MAP1S, CCT6A, CPOX, PSMD14, REEP3, USP19, FBXL18, FAM120A, MED6, DFFB, SART1, HEATR6, ZNF367, DYNC2H1, TRIP13, SLC35B3, SENP5, SUPT5H, CLIP1, KLHL20, MAPRE1, ELF2, UBA3, PTPN13, SNAPIN, RPLP1, MCM3, DDX55, NOL6, CEP152, CTNNA1, H2BC12, KLHL22, ATP5PB, PSMG1, VPS13B, CNPY4, TEKT2, TRIM44, MED19, NSD3, PIGQ, PNN, FBXO22, AK2, PROS1, INPP5F, LMNA, WDR72, PSIP1, RPL5, XPO5, STX16, IMPA2, FNDC3A, FANCD2, AP2S1, SH3BP5L, SNTB1, DENND5B, NAT10, GNPAT, FIRRM, ITPRIP, TRIP4, CKS2, SYNE1, AAGAB, JUN, ATP6AP2, INTS8, RCOR1, HSPA8, RNF213, ANAPC2, STK11, NIBAN2, ANXA2, FAAP100, SEC31A, TMED4, VGF, FMN1, COMMD4, APEH, RPS8, POLDIP3, FUBP1, GART, NES, DDX46, DDX27, ANAPC7, AVPI1, OTUD6B, RPL23A, QARS1, GBA1, CELF1, IFT172, HSF1, COPS8, ELOB, EXD2, ITPKB, MAP3K2, DPYS, PSEN2, S100A13, SLC45A2, CHD1, BTBD2, UBR1, GMPS, THOC5, CLPTM1, SMYD3, TTC19, FRG1, HNRNPA0, PDS5B, RIN3, TRIO, ANKRD44, PEG10, HBP1, SNX30, TRPC4AP, B3GNT2, URB2, ASCC3, NCOR1, SRSF5, SUN2, EIF2S3, USP22, PAGE5, POLR2A, CDC42BPA, UBAP1L, SESN1, NOP58, RPA2, FSD1L, VPS53, GDI2, BAHCC1, RPL36A, CAMSAP2, LPCAT3, ZBTB7B, DLG1, VEPH1, CHAF1B, PCBD1, PTER, EGR1, AHR, CRYZL1, TWSG1, GGNBP2, LTAP1, KIF22, ZBTB33, SHMT1, CENPE, SIK2, RNMT, CYGB, NAA20, SEPTIN7, EEF2, STYK1, VEZF1, CALU, ARHGEF3, EIF4A1, MRPL41, ANKFY1, SND1, CPD, CAST, CFAP97, HCFC1, SNX17, EEF2K, SRP54, NOL10, FKBP15, SPAG9, KARS1, ATP6V1D, ITGA7, NPL, ACSS1, NONO, SLC25A6, IGBP1, TMED3, MSH6, MT-ND5, PPP4R3B, STT3A, RIN1, DDX17, INF2, RRAGB, PSMB3, DDX24, COPZ1, SPTAN1, SMCHD1, CAPZB, DIP2C, TRIM37, PRR14L, ECHS1, RFX1, DUSP11, SYNCRIP, MRPS2, BRAT1, CSNK2A1, ZNF318, CNOT1, POGLUT3, DAB2, PAH, FDPS, RBM12B, MGST3, NDUFS1, VAPA, XPNPEP1, ZMYM2, RPL19, C2, POLR2L, NOP14, EIF4B, RAD21, ZNRD2, ECD, RBM34, DHX9, PLEKHA8, TRIM2, METAP2, EPAS1, MAP3K6, SELENOO, SLC39A6, VPS52, DEGS1, TMEM94, EIF3M, ECE1, HBA1, ATIC, XPO1, HNRNPK, EEF1A1, GNAZ, ETFB, SMNDC1, TAP1, SRXN1, KIN, TPRN, USP36, LRIF1, EPG5, VIM, CLIC1, SF1, NF1, UBQLN2, ILF2, ZYX, TCF20, PFDN6, CYP4V2, DDX39B, SORD, DCTN3, SPTBN1, PIP5K1A, CLUH, EIF2A, FMR1, PDCD5, RARS1, PPFIA1, ARPC4, HNRNPA2B1, OSER1, DDX3X, PKN1, ANXA5, SLC39A4, PRKAR1A, KDM1B, IRF2BPL, ADAT1, PGA4, ZYG11B, H2AZ1, KLF5, EIF3L, TSPAN14, WDFY3, NUCLEOLIN, WASHC4, PPP2R5A, HMMR, NUCB1, BRD9, SEM1, CD2BP2, SLC35F6, ANKS3, PBXIP1, KLHL21, TRRAP, NCDN, CTBP1, ABCF2, ITSN2, MRPL19, PRIM2, TMEM214, COPS6, INTS15, CKAP5, GOSR1, ABCC4, XPO4, NELFCD, GUSB, STXBP4, CCDC13, HIF1A, TIMM50, RIPK1, APPBP2, VCPIP1, TACC3, LIG3, SPHK2, IL6ST, DCBLD2, HOXB3, RAB7A, ZFYVE16, FBXL5, DCTN1, PDS5A, AGL, PSMC3, EIF1B, PEDS1, SMARCA4, RBM25, RAD54B, ZXDC, HERC4, MESD, PCBP2, RBM39, PIK3C2A, GOLGA2, MRPS7, NMT1, ARNT2, HEXB, TIMCC, MAGEC2, ZC3HAV1, RPL17, MYL6, FTO, RSBN1L, HSP90AA1, DNAJC10, MLANA, G3BP1, EIF3H, HNRNPR, MBP, PARN, C20orf96, MAVS, EDEM3, SLC26A2, PSMD8, PPARGC1A, EIF1AY, LRPPRC, USP34, METTL9, MTHFD2, UTP20, UTRN, ANAPC1, GRHPR, TFAP2B, CREBBP, MARCKS, DDX5, TCIRG1, PSMD6, NUMA1, FLII, YWHAB, ERCC8, GPR143, CA8, SRP14, MSH2, TUBA1B, GYG2, GTPBP1, POGK, PDLIM5, CD99, DDR1, RAD51D, NUP160, CEBPZ, FAM50A, BTBD6, H1-4, KLHL8, YTHDF2, ARHGAP35, ATP5MF, DUSP7, YY1, NCBP1, TRIM65, DDX6, SLC25A3, NUP133, NRF1, VPS35, SASH1, DHDDS, TNPO1, PSMD12, PROSER3, CHPF, IQGAP1, FKBP9, CUL4B, SMS, ATP2B4, CDK2, DIPK1B, ARFGEF2, GDF15, NAP1L4, FBXW11, GIT2, RBM8A, PCBP1, GNAI3, LRCH3, CAND1, RPS6, GPATCH11, CYFIP1, COG4, FOSL2, ZNF638, RCC2, ASL, TUT7, SNRNP200, COA3, ATG7, PSMC6, KANK2, RNF168, VDAC2, CHD8, CRTAP, YME1L1, PPP2R5C, SFI1, OPTN, RPL13, CGGBP1, RNPEPL1, SLC25A13, PALM2AKAP2, ATF7, STK3, DYNC1LI2, NCLN, PFDN1, UTP25, CDK2AP1, PPP1CA, ECI1, NDUFB7, MCC, CCNB2, DGCR6, FOXK1, MDN1, EIF4G1, CLASP2, SMAD4, KIDINS220, SP6, IER3, APOO, ERLIN1, POLD2, PREPL, ELMO2, TAX1BP1, APOBEC3B, PRPF8, ANLN, SDHAF3, LMF2, URGCP, SLC5A6, GOLGA4, CCDC127, RFC5, CHMP4C, CLCN7, PSMD3, H3-3A, ATP5PF, HEBP1, ILK, RAB5IF, MELTF, CDK11B, DHX38, RNASE4, UBR3, PRRC2B, ZNF428, POLR3B, PDCD6IP, SH3PXD2B, PHF10, CSTF2, GTF3C2, GAK, CDC42EP4, TPP2, CDK12, EXOC6, LGALS3BP, SF3A1, WDR19, EXOSC2, ZNF592, SPATA20, NRP2, TMEM164, ARF3, SPAG7, OAS3, PIK3R4, STAG1, CEP170B, PATZ1, INTS1, AHCY, FOXO1, SREBF1, VTI1B, ANXA1, STMN1, MFN1, NUDCD3, TULP3, PEX3, FYCO1, ACSL4, HPS5, OPA1, RMC1, SRP72, COPS7A, RBBP5, IL1RAP, ZNHIT6, GTPBP4, ZEB2, PTBP3, KDM1A, MRRF, NAP1L1, WASL, RAB14, ZNF827, NDUFC2, CAPNS1, GNAS, RINT1, RPS6KA3, GAPDH, SPHK1, AGPS, FADD, TASOR, CYB5D2, HAT1, TRAK2, GATB, CCDC14, CAP1, TIMM23B, ROCK2, RPL23, TMED10, TCF25, GMPR, CCT5, KPNA3, OS9, MYO1D, QRICH1, NISCH, TPR, AHCTF1, PUF60, CELF2, NUFIP2, ITPRID2, IBTK, NOMO2, CCNB1, KDM5C, RRBP1, SLC38A10, TBK1, MAP3K7, EEF1E1, ZFR, SNRNP70, GCC2, ATP2A2, COMMD8, NBEAL1, METTL26, TCF4, NOP56, NAB2, EEF1B2, SMCR8, GNS, PCDHB5, TCTN3, ABL2, CAPN2, KYAT3, SUGT1, MED16, PIK3C2G, HNRNPM, FASTKD4, MTCL2, DCTN2, SRP68, RAB34, CELSR3, DHTKD1, TXLNA, ATP6V0D2, CDK5, SMC5, PARP4, FBXO11, BCL3, SDCBP, AKAP9, ATP8B2, BBS5, PAQR4, ACTN1, TPGS1, CD59, RPTOR, CPSF3, PI15, NPLOC4, SMPD2, PCGF1, MT-CYB, EPM2AIP1, CCT3, RASA3, CCNF, EIF3CL, BABAM2, MINDY4, PSMD2, CDC5L, EXOSC4, DNASE1L1, MED23, NSD2, ETS1, BLOC1S1, STK10, HEATR1, CAPZA2, PARVA, SRFBP1, HSPE1, XIAP, CYP51A1, RHOBTB3, H2AC11, SF3B3, GTF2B, PRCP, SSR2, ANO6, PLEKHA5, AAAS, APP, GBF1, CDH19, ARID5B, FERMT2, CHST14, PARP12, ANKRD52, DDX21, VPS36, RPN2, KIF20B, SKP1, NAPB, DDB1, UBE4B, DROSHA, BRCA1, AP1B1, RLIM, MPP1, POLR2C, GNAI2, QPRT, IKBIP, TSNAX, TMEM179B, RASSF2, NTMT1, NOB1, TOP2A, PMEL, SH3BP1, ZNF398, FAM199X, FXYD6, PCNX4, ARF6, STXBP3, MPDZ, ACSL3, CTBS, IGF2BP3, RPGRIP1L, MYH7B, ADD1, TOP1, UBE2A, COMMD9, FHOD1, PSMB4, HERPUD1, BRCA2, RSL1D1, CYB5D1, HLA-E, GM2A, HTATSF1, WDHD1, ANKRD10, RPS3, IFT57, RNF139, EPHX1, MAGEA3, PMF1, FANCG, PCNA, DSP, BAG5, PLA1A, ATP6V1B2, SERBP1, GGA3, ANAPC5, ZFYVE27, RPS5, UBA1, WDR36, CPQ, PPCDC, SLC35F1, DAZAP2, SLFN5, UQCRQ, CMC2, DAPK3, PUM3, PRPF6, NDUFB10, NRDC, TUBGCP6, HNRNPU, NFE2L3, ARHGAP1, RECQL, TCAF1, USP11, NUP205, KAT14, RUMY1, AHNAK, APC, VIRMA, HMGN4, IGSF1, VRK1, ATP6V1G1, EPC2, TYK2, PCCB, AAMP, CPM, PSMC2, LMO4, DHX35, MCM7, RUVBL1, NCAPG, DCAF13, SLC35A1, GPM6B, CITED1, ZMYM4, KIF2C, PLD1, SMC4, SYNE2, RRM1, TRAPPC5, HSPA4, CHD6, VPS29, PPP3R1, UGCG, ZNF644, AXIN1, HS1BP3, USP39, EFR3A, ATF6B, DOCK7, CTSD, DNMT1, SSNA1, RDH8, LAMB1, GNB2, HNRNPH1, SNW1, CNOT9, LAS1L, NKRF, NCAPD3, ZMYM1, KHSRP, NDUFS5, AARS1, TMEM147, AIFM1, MED8, EIF2B5, VPS33A, ZNF622, TRIM23, POLR3G, RNPEP, TMEM60, SMIM30, PIK3CB, SUPT16H, LARS1, PRAME, SLX4IP, BUB1B, SUPT7L, TRIM63, NDN, EIF3E, RASAL2, PNMA8A, UHRF1, KIFC1, DMTF1, UPP1, VDAC1, SLC1A4, SMC6, TNPO2, MACF1, TRIM22, MEGF10, TTC28, SPEN, LBR, TMED2, MGMT, SPART, RANBP2, URB1, PHTF2, BTG1, MORN2, YTHDC1, PRDM4, CDC16, CLTC, NSMCE1, MAF, MYO19, LIMS1, HYPK, MED12, HPS4, VPS16, NEK6, CCNE2, CDC27, SLC3A2, GPS1, ATP6V1H, XPO6, BSG, ACSS2, TUBGCP5, HSD17B4, LAPTM5, KIF1B, COMMD6, CA14, SRGAP2, TSG101, GIT1, MT-ND3, GANAB, CBX6, IRAK2, LRWD1, MYL12B, TRIM27, SF3B1, THOC2, KLHL11, PI4KA, CHID1, TUFM, DENND10, ATP6V0B, ZNFX1, OGT, RASD1, MDC1, TRAPPC4, TAP2, MAGED1, LRRC59, CUL7, CFL1, PARP14, MAP4, RRM2, TAGLN2, POMP, KLHL7, GPAM, FEN1, GAPVD1, SSR4, SRPX, TUSC3, SOX10, HNRNPL, MAP2K7, ANKH, ORC3, NRG3, PDK4, ST13, MTFP1, STOM, SSB, UIMC1, ITGB3BP, SYNM, ATP1A1, NT5C3A, MOV10, ATRX, BCAP31, MCM10, IMPDH2, GPX1, KIF11, SETD7, IFT81, ALDOA, PXK, MED20, TNPO3, RPL7, UEVLD, GK, SMC3, SON, ZER1, MAGED2, CUL1, ADGRG1, PLIN2, FLNA, ADAM10, CLTA, MAN2B1, NDUFA11, RPS11, MICU1, ENO1, WDR26, PAIP1, ARF5, PRRC2C, ASPSCR1, PRDX4, RSAD1, ECHDC1, TRMT2B, TANC1, DNAAF9, PIGG, GPKOW, EXOC4, NPHP3, RPA1, SNRPB2, ELP5, KCTD3, ZMIZ2, MTMR1, BUB1, PSMD1, RPL30, OSMR, DNAJA1, CCNI, CENPA, SH3TC1, HMGCS1, BRD4, CCT4, RPS19BP1, ELOC, ATAD5, APOL2, FLNB, MAN1B1, HUWE1, EIF4G3, GTF2H4, CPSF1, EIF4G2, DPYD, EP300, LNPEP, NUP155, DDX49, ZWINT, PHF20L1, RPL12, PRELID1, ABR, RICTOR, IFITM1, FAM174C, UQCC5, SCAMP2, DCT, HDAC10, LSM14B, PPP1CB, MRPL44, ARID1A, CA3, HNRNPDL, TELO2, SHCBP1, IPO5, HNRNPA3, HNRNPH2, PIGV, CRLS1, PHRF1, FANCM, ZC3H11A, ACLY, DKC1, EDC4, RAVER1, ODC1, CXCR4, MAPRE2, MIF, HECTD1, AAK1, MAD2L2, NGDN, ATP6V0A1, ANAPC16, NUF2, CCNB3, SELENOF, ALYREF, COL4A5, RABAC1, BLVRA, SLC1A5, UXT, PUS1, NFE2L2, SGK1, VPS13A, ADGRL2, KDM3B, GPNMB, IFI30, COPG1, INTS3, TBCK, DLGAP4, ZFYVE26, LSG1, TTF2, TYR, MOB1A, ZNF292, SHC1, TRMT10C, EIF6, RUFY3, PSMA5, SEPTIN2, PGK1, SNX18, PET117, HSPD1, NUDT5, EXOSC10, PARP9, PIR, MOXD1, AHNAK2, ZBTB37, PDE4DIP, AVL9, NR4A3, ERGIC3, KPNA6, USP7, IQGAP3, RBMX, SLC35H1, DHX36, ARRDC1, P3H4, DES, HEATR5B, RASSF8, RGL2, BTF3, SRRT, IWS1, PSMD7, METTL2A, SARS1, ERCC5, UBXN11, MTOR, HEXIM1, AP3S2, LPIN1, NPM1, PRUNE2, PRKDC, SUMO2, KIF3A, BTAF1, PRPF19, ATG13, NQO1, PHF3, RPL3, DSTN, MDP1, ENTPD6, ARPC1A, LRRC3, SLC25A32, KPNA2, LIPE, CYP3A7, TGFBRAP1, USP14, RMND5B, APOC3, KLHL12, H1-0, RAB11A, LONP2, TXNL4A, STEEP1, RUSF1, GTF2H2, PIGK, HSD17B14, MLX, AFG3L2, WDR3, RGS10, COQ9, NUP188, SZT2, PLK2, JAK1, FPGT, SIL1, CSPG4, OSBPL10, NPRL3, ARL2BP, ERLEC1, TRAPPC2L, GOLPH3, BHLHE41, BACC1, UBE2T, BPTF, UBL5, TPCN2, TRPV2, TBC1D10A, HSPA1A, PALS1, AIP, ATP6V1C1, CHLSN, PFDN5, TIGD2, RPL31, CEP250, MON2, HLA-B, FBXO32, SNAPC2, GRINA, ZBTB38, FBXL3, COX5B, TBC1D8B, POLQ, PEX26, AKAP1, SNTA1, GTF2H5, RANGAP1, MFGE8, GVQW3, CAPRIN1, SDC3, USP16, DYNLL1, CTTN, DST, SAMM50, SEC23B, PSMA4, EEF2KMT, ZHX3, LIPA, VPS51, NOLC1, WDCP, ABTB1, AMPD2, TIMELESS, TKT, PLEKHH1, SRA1, EXOC2, AP3D1, ABCA1, PLOD3, ABI2, YWHAQ, RTRAF, UBL7, ACTB, HSF2, ALB, CD99L2, PWP1, POP7, ATM, PABPC4, YTHDF3, MED24, ATP2C1, CAT, KIF23, STRAP, DEPDC1B, CIRBP, ANKRD33, MRFAP1, MRPL36, TBC1D16, TSLIG3A, DHX8, NBDY, ESRRA, UFD1, NPC2, RNASEK, ZNF143, CCZ1B, TNRC18, HADHA, ATOX1, TAF2, SLC16A6, DAD1, NXF1, EXT2, MCM8, OTUD5, GSPT1, YPEL5, CPN1, TFE3, USP9X, REXO5, DDIT4, GREB1, USP6, TRIM11, RAN, NDEL1, ETF1, SCARB1, JADE2, ZBED5, PCMT1, IRF4, SEL1L, CROT, NPC1, TUBB, HNRNPA1L2, S100A1, RNF215, DMXL2, PDCD7, WDR7, BZW1, PELP1, LCP1, TSC22D3, NDC80, CDK10, ASB6, SMARCAD1, MITF, OCA2, PNKP, RAD23B, CKAP4, MRPL43, FANCI, SEC14L1, EFTUD2, EMC1, GTF2I, SHMT2, KIF13A, TSC2, GCN1, ECPAS, WRNIP1, ARFGAP3, SELENON, RNF31, RAB3GAP1, HSPBP1, FBLIM1, PFKM, CSNK1E, RPN1, RPL24, TLR4, TAF8, ATP6AP1, RPS2, BZW2, BTD, HEATR5A, SLC75A1, PANK2, TJP1, GIPC1, HNRNPAB, KTN1, UBXN8, PSME3, EIF3F, MOCOS, MT-ND2, ICE2, ATXN10, RPL22, CUX1, CSDE1, G3BP2, BTBD9, RTKN, RPS16, CPNE3, TXNL1, KCTD12, NCSTN, SLC25A38, LIX1L, MYO10, C6orf89, NAV2, DMXL1, COL1A2, TMEM69, FBXO21, RNF20, WDR74, DNTTIP2, WDR48, ORMDL2, RBBP4, DHRS12, SFR1, CAPN3, INSRR, IFT27, KYNU, SLC24A5, MFSD12, TYRP1, TPCN1, SLC12A9, ORAI3, PYGL, EXOC8, NUS1, SLC38A4, HSPA2, ALG3, TBC1D5, CHD4, LDHA, PRKD3, HSPH1, PRELID3B, KCNS2, PTGES3, VAC14, PSME4, ACOX3, CREB3, LSS, MITD1, RHBDD2, SLC30A7, MTREX, FLOT1, TPP1, REEP5, ATP6V0A4, MYBBP1A, SOAT1, CHD7, CREB5, AQR, SECISBP2, SEC61A1, UPF1, SECISBP2L, TSEN34, PTBP1, MAP1B, JMJD1C, CIB1, UNC45A, USF1, SIN3A, FBXO3, RNF26, NDUFA5, CCT7, CDK7, ARHGAP12, EFR3B, SEZ6L2, RPL21, HNRNPLL, HSP90AB1, NOP2, TRIM28, NUP210, INTS2, FNDC3B, GIMAP7, ST7L, ZNF106, LEMD2, WASHC5, SCOC, GSDME, PABPC1, HNRNPA1, COPB2, RIF1, NUB1, UBE2Q1, TMEM67, RBM23, JRKL, ZFC3H1, HMG20A, SUGP1, RPRD1A, RIPK4, SMARCC1, QSER1, IQGAP2, RIOK2, DEK, SLC20A1, MYO1C, RB1, FBXW8, PYCARD, CHCHD6, C3orf38, APEX1, MICU2, TEX10, PEX1, GEMIN4, LAMB2, NIFK, RPS3A, SMARCA5, IRS2, TWF1, SLC61A1, GABPA, MIS18A, PSMC1, HSPBAP1, PCLO, TAPBP, HSP90B1, TAB1, ARHGEF26, EIF4A3, BMS1, NIPBL, CREM, TYW2, NAA25, RPS23, RPL9, PARP10, KIF5B, KDM5A, GZF1, DENND6A, PARP1, DDX47, CEP170, RPS19, RPL13A, RPL28, DCAF4, LMNB2, SLC27A3, GOLGB1, TIPRL, SNU13, SKAP2, ATP1A2, ELAVL1, MET, TPD52, NOC2L, PSMB8, RETSAT, GET3, TMCO4, EIF2AK2, UBE4A, FARS2, UGGT2, USP24, TAF1, MSMO1, RAD51, IL16, FARP2, CLP1, MYH11, PKM, SHQ1, PCYT2, SYNJ1, BCL9, SEC11C, IMP3, NCKAP1L, SBNO1, LSM8, USP10, XYLB, DHX15, NSUN2, ANK2, DYNC1H1, RBM42, MCM4, MARCHF7, EIF2AK1, SFPQ, ARFIP2, EXOC6B, MCM6, CDK6, ASH2L, PLTP, RNASEH2A, ASAH1, L1CAM, HDLBP, NEDD9, RAB5C, DDX28, PPP2R2A, GNB1, MCM5, MEN1, PTGS2, KHDRBS1, SACK1H, ARPC1B, CEP104, MED21, EHD2, RPL10A, RPAIN, VPS11, SRPRA, S100A6, ATP6V0D1, UTP4, DDRGK1, EIF4H, S100PBP, NMRAL1, COL18A1, STAT1, RPS7, XRCC5, PPP2R1B, ATP6V1A, BCL6, CETN3, NR1D2, BLZF1, POLR3C
